Paper: PMC12335816 (part 10 of 13)
Source: Rummagene, which extracts columns of genes from supplementary tables. Genes are given as human symbols even where the study used another organism, and not in the table's order.

Column: NIHMS2099510-supplement-4.xlsx-Correlation_AD_traits-Unnamed_5
Genes (2436): GLMN, RHEB, FN3KRP, COL9A3, FREM1, CDC42SE1, LY6K, ZNF710, INPP5B, CISH, STX17, CCPG1, ECI2, ASPHD1, PSMG1, RUFY2, CDC42, TRPM6, EXOSC1, NFS1, BTF3L4, RHOT2, NDUFV3, SDHB, DDX55, AGK, RBM5, DMKN, FBXO7, POLR2K, ABHD14A-ACY1, ZNF843, MTERF3, NAPA, WDR53, ROBO3, EML3, NOS1, PCED1B, LOXHD1, MTR, ANGPTL2, FAH, SECISBP2, RNF181, COPG1, GRINA, APBB3, DNAJC30, IMPACT, LTB4R2, NDRG2, VGF, IL33R, GPR143, LYRM1, FAAP100, FFAR4, PTGES3L, LSM3, PNKD, CYB5A, TM6SF1, HSD17B6, ZNG1E, ANKHD1, C5, NUP214, FN3K, HEY1, EIF2S3, RFESD, RPA3, NTM, SLC20A1, AMN1, TXNDC9, TTC19, IZUMO4, MESP2, SNRNP40, NOD1, ZNF280D, NLRX1, FIS1, PPIE, RAPGEF4, IGFBP2, CDK5RAP3, MTF2, ZNF841, ATG9B, TRAPPC6A, ASAH1, DAW1, LRRC3B, ATP5ME, BCKDHA, TET1, TMEM59, TNFRSF14, SLC49A3, TNNI3K, ANKRD36C, PXDN, RNF43, TRIM67, MBD4, DHDDS, DHRS1, SUOX, NDUFA2, PCCB, JMJD4, DDX41, HLA-F, ERFE, NHP2, HFM1, ZNF334, IARS1, AZIN2, BACC1, CRH, CLPTM1, HDIP1, COPS7A, MRPL53, QTRT1, OAF, SMIM10L2B, DDB1, THPO, TAF1D, HYKK, EPHX2, ZNF449, CRY2, BLVRB, FBXW7, NDUFA1, PSENEN, ZNF596, PEMT, SLC25A37, PMS2, ALDH1A1, NT5E, TRAF5, CFP, NUTF2, PIGB, PCDHGA4, ACADS, ZSCAN26, PSMD10, PYGB, KIRREL2, IMPDH2, HFE, PSMB10, NAT9, F3, KIAA0319, FPGT-TNNI3K, FTCD, NDUFA6, SOD3, SPON2, COL11A2, CPT2, LAMTOR4, MLF1, PAQR7, ATP5PF, CLDND2, REPS1, MEIS3, EMC1, COMT, U2AF1L4, CCKBR, ANXA2R, CLEC3B, FAR1, TTC23L, TRIM9, MED14, PCDHGB5, MYSM1, CSTF3, COX16, USP4, TTC14, DCTN6, WDR31, DYNLT3, ADAT2, ZNF738, CFAP92, RAB17, SLC38A12, DPH6, TMCO1, IQCH, SEMA3G, GNL2, DPH7, ETFB, ZFYVE27, TBC1D31, RIMS1, SDHAF4, CIMAP1B, PTPRH, TUBA1A, MLH1, RHNO1, TMEM68, VPS25, NDUFS6, TECPR2, TSPYL5, FBXO24, PTPRF, ZNF585B, SLC26A4, ADAMTSL4, RNF170, EMD, CCDC66, FBLN2, TAMM41, DORIP1, ZNF860, PTK2, RPA2, FKTN, CRISPLD1, EVL, DRD2, SLC6A17, WDR70, TRAPPC9, NAA80, STX12, AGT, TAPBPL, ELMO2, MIIP, ANO3, TMEM234, SERF1B, DGKH, TYRP1, ORC3, KIF12, NDUFA13, EXD3, SSR2, OPALIN, SNRPE, NPM1, VDAC2, SLC1A2, NDFIP1, PHYH, NOTCH2NLA, HNRNPA1L3, S100B, RUSF1, AGAP6, MDK, PRMT8, NAA10, TRAF1, IFT80, MAGOHB, PSAP, ATRAID, ZFPL1, TXNDC17, ABHD14B, ZFYVE16, DUS2, ALDH2, SLC25A33, TTLL4, LAMB1, CASP10, MTHFSD, CCDC122, MORN1, TUFM, NSUN6, HSD17B11, ACAT1, ACBD7, ARHGDIA, PFKM, WDR46, TAF9B, TAMALIN, TMSB4X, AAAS, THSD4, FAU, FAM228A, PLRG1, NVL, LRRC73, BDH1, TTI1, ACO2, ZNF215, ERAS, ZKSCAN3, MOBP, CYP2C8, PENK, ACAD9, METTL6, SCNN1D, RETSAT, CLBA1, EEF1B2, VRK3, ACKR2, ATP6V0E2, EHHADH, DCAF15, GRHL1, GDNF, SPACA9, PDIA3, CDH24, RBP3, ATP5PD, MRPL32, COPS5, FBXL12, MVP, ZFR2, ITPA, RRAGB, PIGF, TBCB, LUC7L, FAM86B1, ABITRAM, TIA1, LGI4, UBAP2L, NUP133, DNAJB11, AARSD1, H3-3B, DYNC2LI1, CRISPLD2, CTSL, C16orf89, UQCR10, INSYN2A, TSEN34, TPPP3, EMC7, YAE1, DHX35, ARMC10, XPA, EIF3F, SUGCT, SYMPK, UBE2M, ACBD4, PSMF1, SPARCL1, H2BC15, RTL8C, DNAAF1, NDUFC1, HTRA1, TMUB2, TATDN1, ALDH1L2, VDAC1, WDPCP, VEZT, EIF3H, RND3, ANAPC10, CEP44, FHIP2B, ZNF226, ODC1, WNT7B, ORC6, PLEKHB2, TFCP2, GPC5, LCA5L, SND1, DNAJC10, ALDH4A1, RNF128, FANCD2, RPL29, MPPE1, XRCC2, DBNL, ALKBH2, DMC1, TIMM23, IMMP2L, PIGL, SGK2, SMIM7, PEBP1, C11orf65, ERP44, HSD17B8, TDRD3, EXOSC8, SEC14L5, POLG2, HBA1, PSEN2, CLIP4, SLC30A10, MOG, MYBPHL, STEEP1, M6PR, CTPS2, GFM1, NRCAM, STMN3, RNF32, SRM, ZNF625, RFT1, ACP2, RBBP9, FMO4, LGI2, OXA1L, CAPNS1, TMEM260, TRAPPC11, POLR2G, RPL36, PSMD13, PCDHGB4, NR2C2AP, BATF3, RGN, GPALPP1, PTPN5, STRADA, LRRC49, ALPL, CNOT9, COPE, POMGNT1, KIF22, CIAPIN1, UBE2V1, SYTL2, ZNG1F, DUOX1, ZNF682, PCDHGC5, MINDY3, RNMT, MFN1, CHCHD5, C1orf50, SCPEP1, AIF1, ABCC9, DNAAF11, SPATA18, MAPKAPK5, EDRF1, LAMTOR2, RBM12, P2RX6, MIDN, UACA, UGGT2, NPM3, TRIB1, CCNL2, DNAJC5G, TERF2IP, PTGFRN, GPAA1, IVD, MBTPS2, RNASEL, BCAS2, TAC1, CDC7, SCFD2, PRTFDC1, KREMEN2, SLC35B1, EML4, NEK9, SNRNP70, TMEM175, PIGO, ZNF578, TAP2, URM1, PGAP3, FRG1, ETFA, NAA20, ZNF610, SULF2, FGFR3, CHCHD6, EFS, VPS52, HSPG2, METAP1D, PDCD6IP, FAM156A, DNAH7, OPLAH, PRSS35, SRI, TTC13, HNRNPA1, KCNH8, PSME2, FBXO36, MATN3, GYS1, ARMH1, ZCCHC9, GLOD4, CTXN1, ALDOC, GBA1, SLC13A3, HGSNAT, ATP5MG, RGS20, RBP1, DIRAS3, MAP1LC3A, DPM1, ZNF540, GNL3, RABEPK, SLC49A4, MSH3, SEMA5A, CLPP, BORCS8, HSPB6, CCL3L3, CCHCR1, TCTN2, APOE, TXN2, SUPV3L1, CDH5, HKDC1, FNDC5, HMGN2, ABCB8, COX15, CHRD, TUT1, SCD5, ATP5MC1, C4orf33, FABP5, NID1, ZNF536, CSNK2A1, HAAO, ZNF665, WDR35, TBCA, MPEG1, TMEM208, CHMP5, PPWD1, TATDN3, THBS3, TAGLN, C11orf58, C2CD5, STUM, FOXP3, FTL, SACK1H, RAB37, PDE7A, EXTL1, HIKESHI, VPS8, STAP2, PXMP4, NADSYN1, TSPAN7, RBKS, NRXN3, MOV10, TZMP1, SLC24A1, MVD, MORN2, GNG4, PILRB, FBN3, SDF4, TRIM45, SNRPA1, C21orf58, ACP6, LOC730098, EMC9, RFX8, RIIAD1, DIPK1C, ARL16, STYXL2, COPG2, FIBP, NAT10, POLB, EIF3K, FAM120B, LIAS, DNAAF4, CEBPZOS, HAPLN1, G6PC3, NIFK, PSMD4, PYCR3, ZNHIT1, ALDH6A1, HLA-A, HEXA, TST, SLC22A5, RARS1, ITIH4, MOV10L1, APLP2, HMGCS1, SOX18, CROT, EFEMP1, PRKDC, SKP1, ADAMTSL1, ADCYAP1, RBM25, WDR75, CYB561D2, SPON1, TXN, DDX60, MRPL1, FKBP1B, TYW5, PARN, RNF31, SLC30A7, COL26A1, XRCC4, CUEDC2, INTS3, ADAM32, TCTN1, HSP90B1, TIMM23B, GADD45A, B3GNT7, GTF3C3, MEA1, CYP4X1, PMVK, SPRED3, TOM1L2, FBXL6, BEX3, SLC25A29, SLC25A40, EBP, SH3BP2, PPP1R2, GNB2, PDK2, PAMR1, LAPTM4B, ADAM15, LARP4B, ENOSF1, SRRM1, AHCYL1, TNFAIP2, SVEP1, SLC2A4RG, ARMH4, ZNF274, DENND3, HMX1, CIP2A, UFSP2, VWF, CHMP4B, CWC15, MBP, DRAP1, NSMCE1, FAXDC2, THOC7, ZDHHC12, LIG1, TMEM178A, GCA, CCND1, SPHKAP, TMBIM1, SAMD10, ERMARD, YPEL4, CFAP221, SLC25A11, CCDC68, LCLAT1, FKBP2, GSTK1, MYCBPAP, CSTF2, PRPS1, WNT11, PUS1, IL33, DNAH12, S100A13, MED10, NDUFA11, COX6B1, CEP290, FKBP3, COPS6, FARSB, IDNK, APEH, IAH1, TMEM86B, MAL, CCN5, HMGB3, GRIPAP1, PRCD, MCEE, CFAP298, ZNF658, VMA21, GLYR1, MRFAP1, GPR107, SEC31A, TIMM10, REEP6, CHCHD10, MR1, COL4A4, AAGAB, METTL23, ADI1, CCDC8, NDUFB5, TXNDC15, COG7, TASP1, SH2D5, TCEAL2, RSPH3, MRPL30, ANKMY2, CSAD, PRSS16, TM2D1, MCM6, ASB4, BEX4, MRPS22, NAPRT, PJVK, RNFT2, NIPSNAP1, TCEAL5, PHB2, HADH, ATP5IF1, ADTRP, NUP43, ANAPC1, RERG, ATP6V1G2, PSMA3, ARMCX5, HES4, P2RY12, TPP1, ATP8B1, XRCC5, TMEM128, PPP2R1A, FANK1, FREM2, LRP2BP, HOPX, KCNIP1, ARF4, PSME1, GM2A, CCDC148, TAF1, WNT10B, FOXRED1, ENPP5, MANBAL, YWHAZ, DNAH1, PIGZ, PHF21B, SEC22A, MPHOSPH6, CNTNAP3B, AGL, FUBP1, GDI2, ENTPD5, HDAC6, TP53INP2, LYRM9, GATAD1, DCAKD, RPLP0, MTBP, MRPS21, SRSF2, CARNS1, OST4, CEACAM1, CCDC102B, BRD9, MPV17L2, MPZL3, TBC1D24, NTN5, TNFRSF18, PLAGL1, STAT6, SLC44A5, TMEM144, RBM45, HERPUD2, ANAPC15, SLC16A11, SWI5, PNMA6F, ME2, PNPLA4, IMMT, NIPSNAP2, TMEM161A, SRBD1, MCM4, WBP1, DDX49, C1S, ATP5F1B, ZNF333, PSMB1, LAT, SFTPD, SDHC, TDRKH, GCDH, MKNK1, PSMB4, ZSCAN18, POLD4, GLO1, GABARAP, BEX5, HLTF, ACTR10, NEDD8, MRPL20, ARMCX4, ARRDC3, PIR, TAF11, NDUFS5, SP140, DDHD1, EIF3M, ZKSCAN4, PCK2, MUC6, NT5DC1, AGPAT1, PDE7B, ZNF773, INCA1, PKDREJ, RSPO4, KLHL14, PCP4, COMMD4, DPY19L3, EEF1AKMT1, ECHDC2, ATP6V1E1, SPATA31H1, TFB1M, MSLN, YY2, ETNPPL, CDCA8, UBAP2, UNC13C, CNTNAP3, ABCD2, MAP3K13, DLD, C20orf204, KYAT3, MAP3K12, IDH3G, ABCG8, SERPINE2, GRIK1, ATAD1, ICAM5, GALR1, GLMP, PORCN, DPCD, TTC4, SPRYD7, ASS1, GORASP1, C2orf76, MRO, EOGT, ATG14, TOMM6, LIG3, CEP41, ZSCAN1, DRG1, COX6C, PALMD, ZNF44, ADPGK, WDR27, POT1, GPKOW, EBNA1BP2, CRMP1, SPPL2B, USP13, TCIM, TMEM179B, UNC50, C1orf54, ZNF528, HSPBP1, KEL, DYDC2, L2HGDH, SFR1, ZNF442, PREX2, MESD, RASL10A, ICA1, SLC35A2, PGAP2, SUCLG2, IL6R, GNPTG, BTC, LIN52, TMC2, ASMTL, ZKSCAN1, ZBED8L, REXO5, DCAF13, VWA5A, ZFP57, GPR137B, THAP9, HDAC3, SPRYD4, C3orf70, UTP6, XYLT2, LIX1, NAE1, HR, ATP5F1C, SLC38A9, SHISA4, PDHX, CSPG4, SCOC, NUBPL, ALG11, SOD1, MAK16, LAMA4, STARD5, ABHD18, TRIM66, BCKDHB, ME3, TIGD7, THYN1, GEN1, RAB34, CSNK2B, CHMP2A, GGTA1, GOPC, COA4, ZNF256, ZNF629, COPS8, ZNF83, PAQR4, NEK1, OR10A2, HSF4, SLX4, FBXO4, TMEM59L, RPN2, PTPN18, CREB3L1, MAPK11, MYO19, ZCCHC17, HBB, QTRT2, BRK1, WARS1, ATOX1, CFTR, CITED1, SLC25A45, MSTO1, GPRASP1, IMMP1L, GGCT, ZRANB2, FAM177A1, HMGN3, TRAP1, MRPL2, NAP1L5, ELP2, SULT1A2, ASCC2, SARDH, ZNF700, HMGCL, NEMP1, TUBB2A, GCFC2, DIP2A, CRELD2, TFG, SLC27A3, MRPS9, NKAIN3, CD82, ERH, NUP42, PECR, ECSCR, ICA1L, CYP4F11, FTCDNL1, CAMKMT, SORCS2, RANBP10, PPIF, ADAM8, DMAC1, KRABD5, DIABLO, C5orf22, CD72, PIGG, NDUFC2, CEP68, PRPF4, SYT5, COL13A1, CA14, TMEM88, TMEM67, SULT1A1, RARS2, RABL2A, SAP30BP, HACL1, DCHS2, FANCA, PEX1, COG4, SLC26A8, SVOP, ACAD8, SBDS, HMGB2, KLF8, HBEGF, JAK3, ALPK3, GPX3, HACE1, COX4I1, LETMD1, ANXA7, CDC123, B9D1, NRSN2, MEI1, ADAM11, CRYL1, PPIB, NENF, SLC66A3, CCDC30, DET1, RIC3, N4BP2L1, LETM2, BCKDK, IFT70A, ALDH5A1, ANKRD35, KIFBP, NEU3, SAPCD2, CCDC171, CHKA, MICOS13, C1D, CHAF1A, PPP1R3E, WDR54, ALDH7A1, MTHFD1L, ALG9, CEP20, MGAT4C, GDAP1, SSR4, ARV1, ZBTB48, LMOD1, COA1, ALDH9A1, MECR, ANKRD29, FERRY3, ATP5PB, CRYZL1, PEX7, TMEM141, UBA7, EIF2B3, HSD17B12, MXD3, PABIR3, LRPPRC, NAA35, TRPM4, SLC35H1, ADAMTS15, SPATA7, BGLAP, RAB40A, ATAT1, TMX2, CEP83, OS9, HABP4, CCDC14, SRSF5, WDR77, BOLA3, LGMN, CD81, FAM47E, FSTL1, NSUN3, TMEM168, POGZ, TCTN3, ADA2, PCNX2, GCKR, PDE6D, TMEM231, GFUS, LEPROT, ARSD, ATP13A4, ABCC11, LGALS3, LIPT1, GFM2, RANBP1, TRAM1L1, EEF1AKMT2, WFDC2, PRR29, WDR91, SLC30A3, SCN11A, CSKMT, IFI35, COX18, TMEM101, LRRC75A, B3GALNT1, CCS, RWDD3, TCTA, DAP3, ITM2C, SLC16A8, ELAC2, GUSB, SLC43A2, PGRMC1, PARL, KYAT1, OTUD3, DGKA, PAAF1, SUB1, SDS, MRPS31, LDB3, CHCHD2, CRAT, POLR3E, UPP1, CENPE, TRMT11, GARIN5A, VTN, SCML1, FKBP9, TMIGD2, HSPB3, TUBG2, NDUFV1, NDUFA10, CDRT4, MRPL15, DZANK1, MAGED1, ATP6AP2, ERI1, ASIC3, C1orf159, RAB6C, GGT5, LUC7L2, ASL, SORCS1, PKMYT1, NREP, SLC25A34, RBMX2, ADAMTS4, SCCPDH, TIMM17B, MT3, CINP, ALG6, MYH15, PDCD5, CORT, RNF112, OSCP1, ZNF662, MICAL1, MGMT, GABRA2, LIMD2, PSMB9, LSM4, MCM2, MTCH2, PRKCG, MDH1B, FRMPD2, DHTKD1, SST, ZNF133, TPCN2, ALYREF, NPL, MYDGF, WIF1, SP140L, CLIP3, MRPL3, DDX19A, PGM3, ERI2, MRPL24, AASS, NUDT17, SDHA, CHMP4A, TALDO1, PFN2, BBS5, POLDIP2, SCG3, TDRD10, BAALC, NUMBL, UQCC6, ADAMTS17, HSPA14, DDX50, VPS4B, CYB5R1, ZNF736, GABRE, UQCRQ, ABCA4, CTNND1, FAHD2B, TSPAN15, APOBEC3G, PSMA5, TMEM209, VMA22, CALR, MRPL58, MRPL41, ZNF337, KIF20B, LUZP2, N4BP2L2, ATP5F1A, PDCD10, IL36R, ARFGAP2, TUBB2B, TCERG1, MRPS16, ZNF594, DDAH1, ATXN10, VWA5B2, QTGAL, VMP1, KIF24, ARF1, WDR17, CFAP58, APTX, VPS33B, ZNF169, PODNL1, SHC1, RASAL1, CYP7B1, IFT22, NEU4, SEMA3B, PSMB2, INO80E, CCDC88A, FHIT, DDOST, EIF3D, ERP29, CITED4, LAS1L, ZNF19, ZNF404, POMP, MCTS1, SEMA4B, SLC25A28, TRANK1, TSEN15, ZNF827, SIDT1, CFAP91, MROH7, SLC16A14, FAM156B, DEPP1, IL17RE, ACOX1, COPS4, TRMT2A, MRPL55, ATP6AP1, ZFP2, GSAP, PITRM1, DROSHA, CFAP99, DNAJC19, ANKMY1, IL1RAP, RGL3, CEP164, NDUFA3, CTSA, CYBC1, EMC3, MAG, DNER, CIB1, COQ9, STAC3, SAMD9L, EPSTI1, ZNF627, IQGAP3, PDZD11, ROR2, ABRACL, OSGEP, SNRPF, METTL1, HPRT1, AHI1, PRKAB1, MYCBP, TREH, RHCE, P2RY1, UCP2, PNMA5, PDE6B, MPPED2, NHLRC1, NDRG1, CAPZB, SEPTIN2, HNRNPH2, SDHAF3, SNRPC, SLC25A26, HADHA, SEC61G, SPATA20, ADAMTS13, PTN, GARNL3, CD248, DTD1, TMEM116, SLC16A6, SUPT7L, ECPAS, CD38, MYO15B, ASAP3, OGA, ZRANB3, ZNF529, PCDHGA3, GSTA4, LIMS2, KHDRBS1, ZNF222, GEMIN8, MRPS28, LRRC51, TSC2, SEC23B, FAM120A, ZNF277, XPO4, ZCCHC7, GPRASP2, PAQR6, ZNF114, GPCPD1, MALL, ENHO, MDP1, COG3, TMED4, ATAD3B, THOC1, SNRPD3, NUDT21, TCEAL4, EIF4EBP3, OFD1, CCBE1, SLF1, TPP2, RAB36, SPEF1, PRTG, GPM6A, GLE1, TBC1D10A, EML6, CFAP46, ZNF75D, PSMG2, CTSF, OXCT2, ATF6B, AGER, PDIA2, FGGY, RGS11, GMDS, MNAT1, SLC14A1, RMP64, DCDC2, ADAD2, PDHA1, AARS2, HEYL, DAZAP2, ECH1, GALE, MATCAP1, AGBL1, ZCCHC12, HIGD1A, AKR7A2, SEC61B, NHLRC3, IGFBP7, ARHGAP19, ZNF471, CERS5, SPNS1, GDF10, FSIP2, PTCD2, COQ6, NKTR, SPG7, SDHAF1, NOX4, GANAB, FASTKD3, FADS1, HK3, ALG8, GON4L, TNIK, GUF1, DHFR2, GINS1, ANKRD20A1, ACTB, PTGDS, BPGM, PMPCA, CDC14B, PCDHB15, KLHL27, SLC25A5, ERBB2, ADGRF3, QSOX1, TM9SF4, PYCR2, TUBB4B, ABCA5, MOXD1, TLCD1, INF2, APOL6, EMC4, PLLP, NAT16, CFAP70, ARPIN, RAB5C, SRP54, MYLK3, MICOS10, FIP1L1, TMEM205, SMIM30, MAU2, FLYWCH2, GTPBP2, PMM1, NRDC, FBXL22, NEUROD6, BBS4, DHRS7, SEM1, C17orf58, DENND1C, TNFSF4, LIN7B, PRPF3, HINT2, OGFOD3, DNAAF9, EXOC3L1, TIMM8B, JAG2, LMLN, TMEM259, YWHAE, NDUFAF3, OGDHL, ITPR3, MAN2C1, TMA16, MCCC2, ENOPH1, SELENBP1, CKMT1B, GLUD1, WDR86, ATF7IP2, RMND1, ODR4, GPHN, BFSP1, KANK3, RIDA, USP11, COCH, PPT1, EFCAB11, PLD2, NOP58, TMEM222, POC5, IK, MEAF6, GGT7, SHC4, MBNL3, KCNN4, EDEM2, VPS16, CDC23, PFDN2, EDEM1, CES2, LARS1, RFXANK, COMMD3, SPIN2B, FCSK, FRS3, GBF1, PPOX, DELE1, ENPEP, CFAP263, PTP4A1, PPIH, PPCS, DUS4L, TCEA2, ARSG, PROSER3, ZNF385C, CYP11A1, ENY2, NFATC2IP, FAHD2A, IFNAR2, CENPP, ANKRA2, ZWINT, ANP32E, F8, SGIP1, NKAIN4, ECHDC1, ZFP69B, OCIAD1, PGAM1, TYMP, TXNL4B, XAF1, GNLY, AP1B1, TSNAX, CCDC13, NUP37, DBF4B, NDUFA5, NRP1, GSTM5, MAGEH1, GLT8D1, AKR1A1, ASTN1, ZNF160, ZNF563, CSTB, FUNDC1, SDF2L1, BBOF1, ATR, CATSPERZ, GLDN, ANKRD65, IKBKG, COL18A1, WDHD1, HAMP, MYO15A, HBA2, TMEM9, SERP1, FOLH1, ACP1, NUDT2, ZNF441, SULT1C4, CPSF3, SLC35G2, DPH2, GSTP1, MRI1, GHITM, UQCRC2, CYP2D6, AMZ2, ANKRD31, FAM184B, COX8A, NUP85, FHIP1B, IFT52, RABGGTB, PPP1R7, TVP23C, ACADSB, POC1B, FAM241B, FAM153A, ERLN, CGREF1, ARK2C, GAA, DHRS11, SLC31A1, LRSAM1, SLC25A3, FAM161B, TTLL3, EARS2, SPAG8, VPS45, ALKBH6, DMGDH, LDLRAD4, SAR1A, LAP3, RNASEK, EXOC1, ME1, SMIM10L2A, PPP1R35, AADAT, ZNF783, TMEM69, IL11RA, ZNF418, NOXA1, EOLA2, FAM229B, EXT2, ALG5, ZNF530, ATP1B2, FIGNL2, TMEM42, LRAT, ACAA2, MEAK7, TOMM40, SLC44A3, MTARC2, ROPN1B, TECTA, ADM5, SLC48A1, CTH, MXRA8, ARL4D, CMTM5, SEMA5B, CEP89, CWF19L1, SUMF2, ANO1, SPG11, CLNS1A, MYOZ1, TRIT1, ZNF177, SULF1, CSTPP1, PUS7L, EIF4A1, ZNF77, ABCF3, POLM, SLFN13, FUT8, TSGA10, GIPC2, NEK10, AP1S1, FAT2, NELFE, PLB1, ARHGEF15, ERI3, ALG13, ZNF839, CREB3L4, NDUFS4, CFAP69, TFPT, ROBO2, ZNF585A, NEK8, RPRD1B, MPND, MAPDA, SLC25A35, ATRIP, NUDT7, TPM1, PEX3, TUBB3, COLQ, DGLUCY, SEC23IP, SFPQ, KCTD15, UNC13D, DNAJC18, GTF2H4, ATP5MF, BPHL, NAXD, TKFC, GLDC, EFHB, CDK5RAP1, DECR1, RPL15, SCRN2, SHISA6, ZNF559, NDUFB8, FAM162A, CCDC24, VIPAS39, CMSS1, PHLDB1, UBE2E1, WFIKKN2, MRPS18A, SKIC8, CTBS, DHRS7B, ACAD10, KXD1, SPCS1, MYBPC2, PEX11G, TMLHE, FAM90A1, ATP5MC2, TMEM126B, TMEM107, FUOM, GLYCTK, KCNF1, SUGP1, ACAA1, TMEM14B, HMCN2, EXOSC9, TMEM161B, NIT1, HAPLN3, ZMYM6, DCT, POP5, LITAF, CETN2, KNTC1, EPCAM, PHKA2, RPA1, PEBP4, TMEM256, CHML, RSPRY1, SLC35A1, KREMEN1, ADISSP, GEMIN2, ARL6IP1, FADS2, SPRY4, NMRAL1, COG1, CHRDL1, COL4A1, PAPLN, HLA-B, KATNBL1, RPL41, ZNF518A, HDAC11, NFX1, CCNC, FUT2, C11orf98, DNAH2, DCBLD1, CES3, TENT2, FANCG, AIMP1, HPCA, DHX58, INTU, INTS6L, EZH1, ZNF433, TAF9, RFC2, GRIK2, MARCKSL1, GPC1, CNPY2, ETFDH, NRARP, LRRC43, SLC8B1, ZNF564, DHX57, GDF9, ZMYND12, HMGN1, WRN, YIF1A, FADS3, NDUFAF7, CETN3, TNR, TTLL1, OVOL2, NUP210, LRRC40, NUP155, EIF2B1, PDCD6, PLA2G4C, FXYD7, RNF215, ALS2CL, PON3, AMT, ENKUR, CAPRIN2, C1RL, SPATA6L, CA12, PET117, SRD5A3, TRAPPC1, RGPD3, CTSO, SH3GLB2, ZDHHC23, ZNF287, RABL3, PYROXD1, IFT43, DDX5, S100A1, SMS, LONP2, MBOAT2, TBC1D26, ABCC12, MTHFD1, C18orf32, RTP4, ZC2HC1A, VWA1, C4orf36, PMS1, CKMT2, CDC16, ZNF214, MSRB1, STRIP2, GSS, BABAM2, C6orf62, SLC4A5, MYO5C, XNDC1N, NRN1, SNRPD1, CREG1, ZNF496, PRMT5, MEST, L3MBTL1, HAUS7, CXorf38, PRPF19, CHCHD7, COPZ1, CC2D2B, FSAF1, GCSH, PLEKHH1, IFT27, IFT25, CERCAM, GALT, CHLSN, PRKRIP1, CAPZA1, NDUFB3, ZNF18, PTK6, ADAMTS9, DDX25, ZFAND1, PIGS, ZNF554, ZNF57, TMEM17, PA2G4, APRT, AIG1, PIGN, ARF5, ITGB3, SEPTIN4, ZNF763, ARSA, SDHD, NOL3, GALNT11, AKR7A3, PLAG1, NIPSNAP3B, RTF1, C5orf63, TMEM254, THBS4, NXPH1, U2SURP, KLHDC9, TM7SF2, RFC3, PLAA, DPY19L2, ABHD11, AIMP2, ANAPC4, PRKAG1, ANXA4, RBMX, CDPF1, ASNS, SLC44A2, GTF2H3, KCTD13, SLC4A1AP, PTPDC1, SUN1, CST3, UFL1, ST7L, PRMT9, SYNPO2L, PCYOX1L, GRM3, TMC4, ADCY4, WSB1, MRPS25, TUBE1, C9orf50, PNMA3, TMEM191C, LMBR1L, NRBP2, DZIP3, TMA7, ADSS1, WBP2NL, NKD2, C2, FERMT2, ST6GAL2, TRIM54, USP5, PDE10A, D2HGDH, SOHLH1, OLFM4, NT5C3A, SPAG7, SPATA6, PAGR1, CNPPD1, NASP, HEXB, TGFBR3L, FER1L5, TRMT1, NDUFA7, PLAT, ACSL6, IDH2, MED29, TSN, PRR13, HARS2, RBP4, ZMAT1, MFSD8, MMAB, PRR5L, FARSA, SGSH, ENDOV, PCDH15, DNAJC4, RPL35, MPV17, COQ4, ECHS1, HNRNPD, NPHP3, EPAS1, COL4A3, NUCB1, TMEM94, MRPL13, GK, DUT, ATP5MJ, ABCE1, LSM5, HEMK1, TCN2, CYP4V2, PCSK1, C5orf34, PIK3IP1, EXOSC7, HADHB, ITIH3, SLCO1C1, PPM1J, ZNF789, FDX2, ACTG1, COQ10A, PIGU, NSUN5, CBR1, IL17RD, ERGIC3, ATPAF1, BEX2, ZNF875, NSUN2, EIF4H, MAPK12, TBP, MAOA, UBXN8, GLIPR2, EFR3B, COL25A1, APOO, CLUL1, NPY, TPCN1, UBL5, PWP1, FAAH, KRT31, CYP4Z1, LGALS1, GOLT1B, VAX2, RPAIN, TM6SF2, CPNE6, FLNB, RANBP17, CHP1, THAP6, PRDX2, NDUFS3, TOX4, RINT1, AP4B1, EID2B, CYP2R1, RBM43, LYRM7, GLB1L, B3GALT9, WDR11, TUBG1, MSH2, ZNF512, COA3, DCAF16, TSR2, ADRA1D, ZNF75A, CCDC180, SGMS2, SLC41A3, GTF2H5, CECR2, TUBB, RPS27, SCRN3, SCFD1, CYB5R3, RPS2, APH1A, PLGRKT, ANKRD24, MCAM, OTOGL, LENG8, NDUFB2, SCRG1, TRIM7, TRPC3, CDIPT, DCAF4, ZFYVE21, WBP2, SLFN5, TMEM163, ABCC8, PTCD3, KIAA0753, COL17A1, CZIB, STAT4, PMP22, LDHB, CXCL12, TTF2, OXTR, IL18BP, SPAG16, POLL, GCAT, CHID1, TNFSF13, TMEM125, TXNDC12, TERF1, LDAH, TTYH1, PHF7, INTS14, EDF1, MRTO4, POLR3F, TRAPPC4, HSDL2, PRMT7, GTF2A2, CHST8, GPD1, RPH3A, MTERF2, TP53TG5, TRPC4AP, DNAJC24, PPEF1, ANKRD42, KIF9, PCBP4, NAV3, RPL10, TARS2, C9orf72, LRRC41, TMEM134, TMEM150C, TRAFD1, MMP28, SDSL, SLC67A1, FPGS, TSPOAP1, MPC1, DAPK2, G6PD, CELF6, ZNF136, TTC8, HDDC3, RAD9A, RIOK1, SRP9, SIDT2, CCDC71, MAGT1, PFDN6, TMEM135, LYPLAL1, IER3IP1, TRPC1, ZNF717, GSTZ1, RRM1, RPGRIP1L, PPIP5K2, RECQL5, ADHFE1, GDI1, GART, SFXN2, IL21R, FECH, CCDC61, FBXO15, MIGA1, VSX1, DOP1A, UBLCP1, RPS6KL1, KBTBD3, PRPF6, DDX39B, RBFA, PLAC9, PPIL3, RBCK1, DSN1, PLPP5, ZNF844, SPAG4, MRC2, FIBIN, GSTM2, DCDC1, NEK3, ACO1, RDH11, PCGF6, ACTR6, GCNT4, RBIS, GINS2, GNA14, LDHD, TUBGCP5, DNM1L, SNX22, GRIN2C, XPNPEP1, GLT8D2, ITFG1, NARS1, GSTO2, CHTOP, MKS1, CENPH, TIGD1, NTSR2, INTS4, FH, PEX16, PPDPF, DNAL4, ZNF677, ACY1, RAB11A, RAD51AP1, CASP9, PHC1, FAM227B

Column: NIHMS2099510-supplement-4.xlsx-Correlation_AD_traits-Unnamed_6
Genes (1132): HSD17B7, ILK, MSL1, CDK11A, CDS2, FMNL2, ZNF639, MSRB3, ATP1B3, RPS6KA1, ANKRD40, GIMAP6, SGF29, PPP1CC, CTF1, SMOX, MYO1E, ARL6IP6, DPYD, RELA, HACD2, DHRS4L2, VASP, EDA2R, SYTL3, CCDC160, B3GLCT, MYBPC1, ZNF219, TRARG1, GALNT6, FOXD1, DDX39A, SLC38A11, PALM3, RNF130, GIGYF2, PAFAH1B2, PAXIP1, RNF146, DUSP10, ATG101, VAT1, ZNF430, KANK2, MITF, ANKRD9, TCF3, S1PR3, ANGPT1, MTRFR, GDF11, ANKRD45, DAXX, GNAZ, MBD2, SYNM, ZNF664, ZNF263, CNST, ING2, EZR, BEND7, MOB3B, PCDH18, FOXO4, PAK4, SAMD1, ETV4, SH3PXD2B, GOLPH3, MEX3D, GXYLT2, REEP4, GCK, ABHD17B, ZNF547, AK4, FBXO2, PUM2, WWTR1, INTS7, REL, SLC4A11, GNE, BTBD7, NXPE3, CMTM4, THAP11, VIT, ASPHD2, CAB39L, CARD6, SIRT4, AR, KEAP1, GOLGB1, ZMYND8, PRMT2, BAZ1A, SUN2, ISYNA1, ZBTB12, SPACA6, RNF24, HS6ST1, RAPGEF5, TWNK, NPNT, CDV3, PLXDC2, SYS1, KANSL1, MAML3, ARHGAP9, ZBTB47, TMCC1, AHNAK, KDSR, HIRA, ARRB1, FOXN3, PHLPP1, KCNN3, MAML1, CIPC, PADI2, SAP30L, LARP6, SMIM3, ITPKB, OXSR1, EBF4, HIGD1B, ADAMTSL5, DCBLD2, GALNT8, BIRC2, ZNF835, CREBBP, TNFRSF12A, PIEZO2, SOCS7, PIK3R5, SRSF4, NWD1, ABL1, TSPAN14, SOCS6, IRF2BPL, NRDE2, CCNG1, INTS15, NHEJ1, PTP4A2, ITGB8, ELF1, SAMD4A, MYLIP, MAPRE1, ZEB2, CTBP2, RFFL, SFT2D2, PRRG1, SLC7A2, IGFBP5, EGLN1, CD84, TOR1B, FBXL3, DOCK1, ELK4, ENAH, KLRG1, TCP11L2, RPRM, AP4E1, FLCN, ZSCAN29, FBXO5, LDLRAD3, PGPEP1, TNRC6B, QTMAN, USP34, PSTPIP1, RYBP, ENTREP3, RHOQ, NIPBL, STX2, PRKD1, TAF4, AKAP19, KIAA1958, NAGLU, LMO3, ERMAP, DPYSL3, SMG5, GIPR, NSUN4, AGAP1, RRAD, ADAM33, FAM229A, ZNF507, TMEM245, TIGD5, LTF, DKK3, CSF1, MAN2A2, OGN, SLCO3A1, TENT5B, RNASEH2C, KAT6B, DOK3, AKR1C2, NR1D2, FRAT2, DDAH2, ANO6, KHNYN, CYB561A3, MTMR12, ZNF704, RFX7, RAI14, MRPS6, MSH6, TEAD2, TFEB, TBC1D8B, CTNND2, PNRC1, BRD7, HPSE2, MEX3C, CPQ, MDM2, PELI1, PLCL1, GNMT, ZNF69, NMB, UBTD2, JDP2, GAB1, CEBPA, LAG3, ACY3, SIX4, ASB1, FBXW11, C18orf54, GPER1, SLC25A53, GPN2, ARHGEF40, POLDIP3, TOB2, NPY1R, ITPRIP, DDB2, DCLRE1B, PEAR1, C1QTNF5, TMCC2, MAF1, ARAP1, SZRD1, ZBTB1, ZNF317, BRPF3, SERTAD3, CCDC117, CREBRF, ZKSCAN5, DUSP1, PALS1, ZBTB44, CEP19, ZHX3, CC2D1B, DDX3X, C3orf62, PAFAH1B3, ZNF592, SUPT6H, COL21A1, IPO9, MAF, MAN2A1, PDGFRB, E2F6, PHF19, RC3H2, DCAF7, SLC6A12, ADIPOR2, ZNF397, MCUR1, STXBP4, OTUD1, RORA, LRRC1, C8orf88, NCOA3, SLC6A9, SENP2, DCAF1, TADA2B, ZDHHC7, SLC22A15, SLC13A4, CRK, KIF1C, PLXNB1, SLC30A4, IP6K2, ZNF71, GJC1, VHL, MSL2, RPS6KA5, TPD52L1, MTRF1L, POLG, WWC3, ODAD3, MIDEAS, PLCXD2, ZNF106, SLC25A18, ZBTB16, ARSK, KCTD11, PEX5, CYP2S1, CLCA4, SHISA2, PPFIBP2, NFKBIA, PPM1D, FNIP2, TAPT1, ZNF32, MLANA, SLC12A7, MTO1, MYCL, ZNF175, VAV3, WSCD1, KDM6A, BLTP2, MAP3K3, ARMC3, INTS13, MT1F, DDIT4L, KCNJ9, SYNE2, FBL, KIF16B, GAS1, SLC22A23, RERE, SOWAHC, CHIC2, PPP4R3A, TMEM184C, ARHGAP10, LSMEM1, ZBTB34, FLG, ATF7-NPFF, JADE2, DNAH11, TRIM5, ATXN1L, USP47, EVI2B, NRAP, NIM1K, ZBTB5, GIT1, SGPL1, ADAMTSL3, ZNF468, TOPORS, SEPTIN8, BMI1, HARBI1, ASXL1, ALOX15B, SFRP2, ZNF518B, SORT1, CNKSR3, SAV1, SSC5D, BRWD3, TCF7L1, PRPF38B, PPP1R3G, IVNS1ABP, EMP3, BRPF1, COL6A2, FZD9, ITGB1, NEBL, PDZK1, BRD10, ORAI2, DUSP22, TMEM243, TINCR, MSX1, ARHGEF10L, GNA13, SLC41A1, ZBTB2, FCHSD2, NFIC, NSD1, ZBTB40, CORO1C, HSD11B2, SLC44A1, POGK, AMD1, DCAF12, FAM168B, LRATD2, NFYA, VPS54, MAML2, VPS26C, MEPCE, KAT6A, RESF1, FBXO33, HDGF, NDE1, ZNF652, NRIP2, MCM7, GPR161, ABI3BP, DIO3, TGFB3, JPH2, UIMC1, CHD1, NFATC2, PTMS, NYNRIN, COL1A2, AJUBA, DYNC1LI2, CLEC4E, MEGF9, BCL2, PLEKHB1, SLAIN2, PDE4DIP, ZDHHC22, RASL10B, ZBTB7B, ST6GALNAC3, ZNF358, ITGA10, MRAS, CLDN15, MGA, ACBD5, SWAP70, USP12, LPP, IGF1R, STAG2, MXI1, SPECC1, FAM222A, UBXN7, NFKB1, PELI2, CLEC5A, RASSF8, MYOT, SPAG9, GALM, THOC2, DIXDC1, SYNC, KCNK12, DLC1, CPM, SNX27, HEATR5A, SYNCRIP, RAB9A, PPP1R1A, POLA1, BORCS6, BNC2, SP1, KLHL21, TSC22D3, CTDSP2, PLCE1, CDK2AP1, RUFY1, BHLHE41, NACC2, PAPSS2, SLC30A1, AQP6, STAU1, CHN2, IP6K3, AFG2A, CEP112, DENND5A, KLHL2, TOB1, CYTL1, OSBPL2, PHETA2, HDAC4, PRPF40A, CCDC127, ADRA2C, HEBP2, RPS10-NUDT3, C1QTNF3, WNK1, PHYHD1, CREBL2, TRIM44, CEP120, BMPR1A, HSPB7, TAB2, SYDE1, GOLPH3L, TNPO1, YY1, ERBIN, CIC, USP54, SNX33, TCF19, USP21, TNIP1, RIPOR3, FAM53C, ARHGAP21, FOXO6, PRUNE1, HP1BP3, CNTF, PARD3B, GPSM2, OPTN, ART3, INSR, PSD4, QPRT, CNOT6, KIF2A, PARD3, TRDN, LILRA2, CHST12, NUPR1, FANCE, SYNJ2BP, KTN1, SNRNP48, RAPGEF1, LRIG3, SMTN, CGGBP1, PPP1R15B, YOD1, IRS2, LY6G5C, PHF3, NFIB, SSH2, USP31, ZNF850, PRKX, GPS2, SEMA7A, NFATC3, VSTM4, PHF13, NAA30, APLN, RBM7, ASH1L, AHCTF1, DCLRE1C, SCRN1, SPR, FANCC, WAC, TJP2, RNF168, ZFP36L1, SLC9D1, JADE3, SLC61A1, PHF21A, SSH1, HOMER3, ADAMTS2, QDPR, PCDH10, GPBP1L1, PAK2, MRGPRF, KLF3, PURA, ZZZ3, CSK, OTULIN, STK4, PPP1R9A, MPRIP, P2RX7, TBC1D5, CKS1B, VEZF1, FOXD4, ANXA9, UBE2R2, DBH, KMT2E, HMBOX1, IRS1, SNN, SASH1, PTPN21, CYB5R4, NGB, SEPHS1, ARMH3, SCGN, IFFO2, IGIP, GALNT1, LDLRAP1, SLC25A30, CBX5, ZBTB14, HIPK1, FRYL, DESI2, NCOA5, SNX7, MTCL2, PCBP2, STRADB, MED13L, CD151, ADRA1A, TMEM64, SGK1, CLN8, CASC3, ROCK1, NIPA1, DHRS9, SLC38A2, LCA5, CENPO, PDZRN3, LRRN3, WDR26, CDC73, TRIM13, UHRF1, ANTXR2, DNAJC21, DUSP16, DENND2A, SPN, WHAMM, BOD1, PIK3R2, PFKP, NCOA6, MAP7, S100A6, UNC119B, IRAK1, VCAN, OTUD4, MTMR3, ARAP2, RNF227, FAM181B, IRAK2, BMF, ZNF234, KLHL36, HEXIM1, KCNQ1, RBPMS2, STAG1, TTN, INKA2, DTX1, ATRX, TBX18, RBPJ, CHUK, PGCKA1, ATF1, PLCD3, IRF5, NCK2, CDC50B, MINDY1, MVB12A, FZD7, INPPL1, AGFG2, PRKD3, NUDT3, HSPA2, CLMN, CEP104, SESN1, ZFR, RHOJ, AXIN1, UNC5B, TFDP2, AZGP1, RCC2, BPTF, TEX2, ABCA6, SMAD4, YES1, WEE1, SKI, ARL10, PER1, AEBP2, KIF13B, FAM13B, LEAP2, PPP4R2, IRF2BP2, SOS2, ATP11C, ZNF845, ARHGAP42, TCF12, MDGA1, CAPN2, LIMCH1, TLE4, NKX6-2, ASXL2, FAM117B, TRIM56, CSRP1, ITSN1, TTL, TRMT2B, UFD1, ZNF281, LATS2, URI1, TIMELESS, ZNF740, PDE1C, ADORA1, KIF1B, ISY1, RILPL2, WBP1L, RAI2, EVI5, HMG20B, IGF2, ARSL, ZFX, HVCN1, CDK19, TLN1, HSD17B1, STARD7, CCP110, RALBP1, ZBTB39, SLC6A20, PREX1, ZNF438, TNS1, ELK1, LAMP2, ZNF768, FRAT1, NOP14, TGFB1, ECE1, MTSS2, METTL16, A2ML1, PPM1B, CHD4, PIGM, DLG5, SMAD5, KIF13A, SCARF2, LSP1, ZNF486, CNNM3, PDZD8, ITGAX, ZNF511, SLC25A48, CCDC102A, WDFY3, WDR76, ASB6, HSPB2, DSP, IQGAP1, DIPK2A, SETD1A, HSFX1, ADAM10, JAKMIP2, ZNF853, ZNF644, NBPF26, ZNF286A, CARHSP1, TPST2, SLA, MORC4, LGR5, POU3F2, CYLD, DEK, SEPTIN10, FOXM1, DRD1, LRTM3, ZFP91, WAPL, TBC1D1, MIER1, ITGB5, ERF, BCL9L, ANAPC16, PLAGL2, COBL, TBX15, ZC3H12C, NR2F1, ZNF609, ICMT, RNF216, RABEP1, MAX, F10, RBM15, RMND5A, BTG1, PPP1R16B, SLC39A11, TBC1D20, PACSIN2, INO80, FBXO32, CARD11, PTPN11, MTMR10, BAZ1B, PEDS1, BCL2L1, PHF2, ZNF618, N4BP2, PCYT1A, TRIP10, SOAT1, EP300, EFNB2, MAPKAPK2, HIPK2, ZNF250, CRYBG3, GAS2L1, GAS2L3, FYCO1, HECA, TMEM184B, TGOLN2, HBP1, NCOA1, BMAL1, OSGIN2, KNOP1, ARHGAP35, NEK7, COG8, WNT7A, SIGLEC11, CRKL, ENPP1, DDX23, HAUS3, SPOPL, MAP4K4, TOR1AIP1, CYTH3, CDH6, CLIP2, SMARCC1, ACSL1, CDR2L, UBAP1, GSPT1, VPS37D, STARD10, RASA4, FOXC2, SETD2, SNAI2, APOBR, CRB2, SAMD11, CALD1, GID8, CRTAP, ECM2, HELZ, ZNF852, RBM48, ZNF143, MED13, SPIRE1, KCNJ10, KCNJ16, RANBP3L, PRRG4, MS4A14, ZHX1, TAF8, PEAK1, KIF5B, PROB1, CDH19, CALHM2, CMTM3, SYDE2, SALL2, DSE, NCAPG2, DHFR, PRKG1, RFTN2, ZC3H12B, MAFF, XKR8, MLLT3, POU3F3, CTCF, FAM171A1, ZSCAN2, ZNHIT6, ZMYND10, OR7C1, TUBGCP4, SIPA1, FRMD6, TGFB1I1, NCAPD2, TNKS2, ATG4C, CD2AP, NPEPPS, FOXO3B, KDM2A, ENOX2, GIMAP8, CBL, MAZ, AMER2, SIRT1, SMARCA1, DENND11, DYRK1A, TLK2, ITGA11, ARRDC2, PRELP, MMS22L, MTF1, SLMAP, PDS5A, LOC122455342, BACH1, FAM107B, FZD8, PRP4K, SLTM, GID4, FAM151B, KLHL6, NIBAN3, ZRANB1, SLC43A3, RASSF3, HINT3, ARHGEF12, N4BP1, FZD1, FBXL7, SIGLEC1, SPEN, FURIN, ZNF318, BRD3, TMEM26, ACTMAP, PAOX, CHST14, WDR45B, ELMO3, SPG21, ZNF621, CAVIN1, ADNP, ADCY9, EPC1, SOCS4, TRIM8, PLPP1, ZNF264, CTDSPL, STKLD1, FEM1A, GPAT4, BANK1, TMX1, IKBKB, EDC3, AVEN, MAP4K5, SMC1A, RNF144A, CHST6, ZBTB38, LSM14A, STARD13, SERTAD2, LCOR, TRAPPC10, TAF3, ITPRID2, ZCCHC14, FHL5, PRDM4, ZNF2, G3BP1, MARCHF8, H3C6, ADORA3, PIM3, GCC1, SACK1D, ZNF394, DIP2B, RRAGC, ABL2, RAF1, NPIPB11, CCDC149, GYPC, GEMIN4, SMAD2, SPECC1L, GAREM2, H2AZ2, SLC4A2, FKBP5, CERK, CCDC69, RBM38, CHRAC1, KLHL5, PDE5A, UBL4A, ZNF420, RBM17, MID1IP1, RAB29, MSL3, TMC6, LPIN1, PDP2, PANK2, HERPUD1, PSD2, ZSCAN21, RAP1A, MGAT1, USP53, TXNDC11, ZNF322, OGFRL1, EPPK1, ZNF8, GUCY1A1
